Paper: PMC11220702
Gene lists read by software from the paper's tables and supplementary files (Rummagene). Names were converted to human gene symbols, whatever the organism studied; row order is not kept.

Column: ADVS-11-2400699-s002.pdf-0-S2
Genes (7): FAU CRIM1 RPS20 RPS17 RPS13 RPS18 RPS26
